Paper: PMC7789804
Source: Rummagene, which extracts columns of genes from supplementary tables. Genes are given as human symbols even where the study used another organism, and not in the table's order.

Column: bsr-41-bsr20200869.nxml--Gene_symbol
Caption: performed in triplicate on samples. The primers used for the validation are listed in **Table 1**  The primer sequence of the five key genesRPS9RPS14RPS27RPL11RPL14GAPDH
Genes (6): RPS14, RPS9, RPS27, RPL11, GAPDH, RPL14
